Paper: PMC4867619
Source: Rummagene, which extracts columns of genes from supplementary tables. Genes are given as human symbols even where the study used another organism, and not in the table's order.

Column: srep25497.nxml--Panel_A_Up-and-Down_regulated_genes
Caption: showed sensitive differences in gene expression between septic infants and non-septic controls (Fig. 1b). **Table 2A**  Up- and down-regulated genes in preterm infants with sepsis ordered by expression value (Panel A) and Comparison of gene expression (fold change) between data obtained from feces in the present study in preterm infants with sepsis and those from blood cells also in septic preterm newborn described in a previous study (Panel B)UPREGULATED GENESTBC1D2BC3orf79ZNF487PPSG4GSTM2LEPCLK2AQP7RPS9RNU11Greatest significance levelCD40LGFAM58ACPEB1C7orf70FARS2DOWNREGULATED GENESZNRD1TRAPPC3SLC25A44LCE2CLCN1AMZ2P1SYNJ2BPC1QTNF9BSLC45A4LARP4PSKH2LONP2TSTD2ZNF514OAZ2Panel B)p-valueOSCARARID5AIL18R1SMYD2HPTBC1D8CD3E
Genes (33): LONP2 SMYD2 TRAPPC3 OSCAR HP SLC45A4 PSKH2 PSG4 C1QTNF9B RPS9 OAZ2 AQP7 CD3E ZNF487 TSTD2 GSTM2 LARP4 CPEB1 ARID5A LCN1 CLK2 TBC1D8 CCNQ LCE2C TBC1D2B POLR1H FARS2 SYNJ2BP SLC25A44 ZNF514 CD40LG LEP IL18R1
